Source: Rummagene, which extracts columns of genes from supplementary tables. Genes are given as human symbols even where the study used another organism, and not in the table's order.

Genes (38): AKAP17A, AMELY, ASMT, ASMTL, BPY2, CD99, CRLF2, CSF2RA, DAZ1, DDX3Y, DHRSX, EIF1AY, GTPBP6, IL3RA, IL9R, KDM5D, NLGN4Y, P2RY8, PCDH11Y, PLCXD1, PPP2R3B, PRY, RBMY1A1, RPS4Y1, RPS4Y2, SHOX, SLC25A6, SPRY3, SRY, TBL1Y, TGIF2LY, TMSB4Y, USP9Y, UTY, VAMP7, VCY, ZBED1, ZFY
Column: 41422_2023_849_MOESM3_ESM.xlsx-Y_gene_comparison-Unnamed_1
Caption: data from MGISEQ (97×) and Illumina (108×) platform for this individual (Supplementary information, Table **S1**)  Supplementary information, Tables

Genes (93): BAGE, CIMAP1A, DEFB103B, DEFB104A, DEFB105B, DEFB106A, DEFB106B, DEFB107A, DEFB109B, DEFB130A, DEFB4A, DEFB4B, FAM86B1, FAM86B2, FAM90A17, FAM90A22, FAM90A23, FAM90A7, FAM90A8, FAM90A9, FOXD4, GOLGA6L6, GPAT2, IQSEC3, LOC102724737, LOC102724971, LOC105375112, LOC105379278, LOC105379417, LOC124903442, LOC124905537, LOC124906470, LOC124906716, LOC124906717, LOC124906718, LOC124906721, LOC124906723, LOC124906737, LOC124906740, LOC124906741, LOC124906743, LOC124906746, LOC124906747, LOC124906750, LOC124906751, LOC124906752, LOC124906754, LOC124906756, LOC124906757, LOC124906758, LOC124906759, LOC124906760, LOC124906761, LOC124906765, LOC124906766, LOC124906767, LOC124906796, LOC124907090, LOC124907100, LOC124907107, LOC124907352, LOC124907405, LOC124907406, LOC124907421, LOC124907432, LOC124907508, LOC124907536, LOC124907566, LOC124908094, LOC124908103, LOC124908135, LOC124908166, LOC124908428, MAGEA1, OR4F21, OR4F3, OR4M2B, OR4N4C, PNMA6A, POTEB, PRR23D1, SCGB1C1, SPAG11B, TPPP, TUBB8, USP17L1, USP17L3, USP17L4, USP17L7, ZDHHC11, ZNF705D, ZNF705G, ZNG1A
Column: 41422_2023_849_MOESM3_ESM.xlsx-liftover_failed_SD_genes-Unnamed_6
Caption: data from MGISEQ (97×) and Illumina (108×) platform for this individual (Supplementary information, Table **S1**)  Supplementary information, Tables

Genes (2160): ABCA2, ABCB7, ABCC5, ABCC6, ABCD1, ABR, ACE2, ACOT2, ACOT4, ACOT9, ACSL4, ACTN2, ACTRT1, ADAM21, ADGRA1, ADGRE2, ADGRF5, ADGRG2, ADGRG4, ADORA3, ADPRHL1, AFAP1, AFF2, AGMO, AGTR2, AHRR, AIFM1, AJM1, AK3, AKAP14, AKAP17A, AKAP4, AKR7A2, ALAS2, ALG1, ALG13, ALLC, ALPI, AMD1, AMELX, AMELY, AMER1, AMMECR1, AMOT, AMY1A, AMY1C, AMY2A, AMY2B, ANKRD18B, ANKRD20A1, ANKRD30A, ANKRD30B, ANOS1, ANXA8, AP1S2, AP2A2, AP2B1, APEX2, API5, APLN, APOBEC3A, APOBEC3D, APOOL, AQP12B, AQP7, AQP7B, AR, ARAF, ARHGAP36, ARHGAP4, ARHGAP6, ARHGDIG, ARHGEF10, ARHGEF16, ARHGEF18, ARHGEF35, ARHGEF5, ARHGEF6, ARHGEF9, ARL13A, ARL2BP, ARMC12, ARMCX1, ARMCX2, ARMCX3, ARMCX5, ARR3, ARSD, ARSF, ARSH, ARSL, ART1, ARX, ASB11, ASB12, ASB5, ASB9, ASCL2, ASMTL, ASPDH, ASRGL1, ATAD3B, ATF5, ATG4A, ATP11C, ATP1B4, ATP2B3, ATP5MF, ATP6AP1, ATP6AP2, ATP7A, ATRX, ATXN3L, AVL9, AVPR2, AWAT1, AWAT2, BAG4, BAGE, BAGE5, BCAP31, BCLAF3, BCOR, BCORL1, BEND2, BEX1, BEX2, BEX3, BEX4, BEX5, BGN, BMP15, BMS1, BMX, BOK, BOLA2, BOLA2B, BPHL, BPY2, BPY2B, BPY2C, BRCC3, BRD9, BRS3, BRWD3, BTBD19, BTBD2, BTK, BTNL9, C13orf46, C19orf81, C1GALT1C1, C1orf210, C1orf35, C22orf42, C8G, CA5B, CABP2, CACNA1B, CACNA1F, CACNG7, CAMK2N2, CAMSAP1, CAPN11, CAPN6, CASK, CASP10, CASTOR2, CBARP, CBLL2, CBX3, CCDC112, CCDC120, CCDC121, CCDC124, CCDC127, CCDC160, CCDC183, CCDC188, CCDC200, CCDC22, CCDC32, CCDC63, CCDC73, CCDC77, CCL3, CCL3L1, CCL3L3, CCL4, CCL4L1, CCL4L2, CCNB3, CCNJ, CCNQ, CCR9, CD177, CD1B, CD40LG, CD68, CD79A, CD99L2, CDC14C, CDC27, CDC42EP5, CDK16, CDK2AP2, CDKL5, CDKN2A, CDV3, CDX4, CDY1B, CDY2A, CDY2B, CECR2, CEL, CELA3B, CENPI, CEP72, CERS1, CETN2, CFAP46, CFAP47, CFAP61, CFAP97D2, CFHR2, CFI, CFLAR, CFP, CGB1, CGB2, CHAF1B, CHEK2, CHFR, CHIC1, CHLSN, CHM, CHMP1A, CHMP1B, CHRDL1, CHST7, CITED1, CLC, CLCN4, CLCN5, CLCNKA, CLCNKB, CLDN2, CLDN34, CLDN4, CLEC11A, CLEC18A, CLEC18B, CLEC18C, CLIC2, CLPTM1L, CLTRN, CMC4, CNDP2, CNGA2, CNKSR2, CNOT7, CNTNAP3, CNTNAP3B, COL23A1, COL4A5, COL4A6, COMMD9, COQ8A, CORIN, CPN1, CPNE7, CPXCR1, CREB3L3, CRIPTO3, CROCC, CRYGD, CSAG3, CSF2RA, CSNK1D, CSTF2, CT45A2, CT45A3, CT45A5, CT45A6, CT45A7, CT45A8, CT45A9, CT47A1, CT47A10, CT47A2, CT47A3, CT47A4, CT47A5, CT47A6, CT47B1, CT55, CTAG1A, CTAGE1, CTAGE15, CTAGE4, CTAGE6, CTAGE9, CTDNEP1, CTDP1, CTPS2, CTRB2, CTSS, CTXN1, CTXND2, CUL4B, CXADR, CXCL3, CXCL5, CXCR3, CXorf38, CXorf51A, CXorf58, CXorf65, CXorf66, CYBB, CYBC1, CYLC1, CYP21A2, CYP2A13, CYP4A11, CYP4F11, CYSLTR1, D2HGDH, DACH2, DAP3, DAZ2, DAZ3, DAZL, DCAF12L1, DCAF8L1, DCAF8L2, DCUN1D2, DCX, DDT, DDX11, DDX25, DDX3X, DDX3Y, DDX53, DEFA1, DEFA1B, DEFA3, DEFB103B, DEFB104A, DEFB105B, DEFB106B, DEFB107A, DEFB108B, DEFB109B, DEFB131A, DEFB4A, DEFB4B, DGAT2L6, DGKK, DHFR, DIAPH2, DIPK2B, DKC1, DLG3, DLGAP2, DMAC1, DMD, DMRT3, DNAAF6, DNAI7, DNASE1L1, DNASE1L2, DND1, DNTT, DOCK1, DOCK11, DPH7, DPPA5, DRD5, DRP2, DUSP21, DUSP22, DUSP9, DUX5, DUXA, DYNC2H1, DYNC2I1, DYNLT3, EBLN2, EBP, EDA, EDA2R, EEF1A1, EEF2KMT, EFHC2, EFNB1, EGFL6, EHD2, EHMT1, EIF1AY, EIF2S3, EIF3G, EIF4H, EIF5AL1, ELF4, ELK1, ELMO3, ELOVL7, EMD, ENOX2, ENTPD2, ENTPD8, EOLA2, ERAS, ERCC6L, ERICH1, ERVFC1, ESPN, ESX1, ETDA, ETDB, ETDC, ETF1, EXD3, EZHIP, F7, F8, F8A1, F8A2, F9, FAAH2, FAM120B, FAM120C, FAM133A, FAM156A, FAM163B, FAM168A, FAM199X, FAM236A, FAM236C, FAM246A, FAM3A, FAM47A, FAM50A, FAM86B2, FAM90A1, FAM90A17, FAM90A22, FAM90A23, FAM90A7, FAM90A8, FAM90A9, FANCB, FATE1, FBXO27, FBXO34, FBXW10, FCGR2A, FCGR2B, FCGR3A, FCGR3B, FDX2, FEM1A, FGD1, FGF13, FGF16, FGF7, FHL1, FLG, FLG2, FLNA, FLT4, FMR1, FMR1NB, FOXD1, FOXD3, FOXD4, FOXD4L3, FOXD4L4, FOXD4L6, FOXK2, FOXL2, FOXO4, FOXP3, FOXR2, FOXRED1, FREY1, FRG1, FRG2C, FRMD7, FRMPD3, FRMPD4, FSCB, FSD1, FTSJ1, FUNDC1, FUNDC2, FXYD4, FYTTD1, G6PD, GAB3, GABRA3, GABRE, GABRQ, GAGE1, GAGE10, GAGE12B, GAGE12D, GAGE12E, GAGE12F, GAGE12G, GAGE12H, GAGE12J, GAGE13, GAGE2A, GAGE4, GAGE7, GALM, GALNT9, GAPDH, GAS6, GATA1, GCC2, GCNA, GDF1, GDI1, GDPD2, GEMIN4, GEMIN8, GET4, GGT1, GGTLC1, GGTLC2, GJA1, GJB1, GJC3, GK, GK3, GKAP1, GLA, GLOD5, GLRA2, GLYATL2, GMEB2, GNG5B, GNL3L, GOLGA3, GOLGA6A, GOLGA6L1, GOLGA6L10, GOLGA6L22, GOLGA6L4, GOLGA6L6, GOLGA6L9, GOLGA8F, GOLGA8G, GOLGA8J, GOLGA8O, GOLGA8R, GOLGA8S, GOLGA8T, GON4L, GP6, GPC3, GPC4, GPIHBP1, GPKOW, GPM6B, GPR101, GPR119, GPR137B, GPR143, GPR173, GPR174, GPR32, GPR34, GPR50, GPR82, GPRASP1, GPRASP3, GPRIN2, GPS2, GPX1, GPX4, GRAP, GRAPL, GRIA3, GRIFIN, GRIPAP1, GRPEL2, GRPR, GRSF1, GRTP1, GSPT2, GSTA5, GSTT2, GUCY2F, GUSB, GYG2, GZMM, H2AB3, H2AC13, H2AC16, H2AC4, H2AC7, H2AL3, H2AP, H2AZ1, H2BC13, H2BC15, H2BC17, H2BC21, H2BC3, H2BC6, H2BK1, H2BW1, H3C10, H3C12, H3C3, H3C7, H4C13, H4C14, H4C15, H4C2, HACL1, HAUS1, HAUS6, HAUS7, HAX1, HBA2, HBB, HBD, HCAR2, HCCS, HCFC1, HDAC6, HDAC8, HDHD5, HDX, HEATR6, HELZ2, HEPH, HERC2, HERC6, HES3, HHAT, HIKESHI, HMG20B, HMGB3, HMGN2, HMGN5, HNRNPA1, HNRNPA1L3, HNRNPCL1, HNRNPCL2, HNRNPCL4, HNRNPH2, HOXB2, HOXC11, HP, HPCAL1, HPR, HPRT1, HS6ST2, HSD17B1, HSD17B10, HSDL1, HSFY1, HSFY2, HSPA1L, HSPA6, HSPA8, HSPB6, HSPBP1, HTATSF1, HTR2C, HUWE1, HYCC2, IDE, IDH3G, IDS, IFIT1B, IFITM2, IFITM3, IFNA1, IFNA10, IFNA17, IFNA4, IFNA7, IFNL1, IGBP1, IGFL3, IGSF1, IGSF23, IKBKG, IL13RA1, IL13RA2, IL1A, IL1RAPL1, IL1RAPL2, IL2RG, IL32, IL3RA, IMPDH1, INAFM1, INPP5A, INTS6L, IQSEC2, IRAK1, IRF4, IRF7, IRS4, ITGB1BP1, ITGB1BP2, ITIH6, ITM2A, JADE3, JAK2, JOSD2, KANTR, KATNAL2, KBTBD11, KBTBD6, KCND1, KCNE5, KCNK1, KCNV2, KDM5C, KDM5D, KDM6A, KHDC1, KIAA0825, KIAA1210, KIF4A, KIF4B, KIF5C, KIR2DL3, KIR3DL2, KLF1, KLF18, KLF8, KLHL12, KLHL13, KLHL15, KLHL18, KLHL23, KLHL34, KLHL4, KLK4, KLK5, KLRC3, KMT2C, KREMEN1, KRT14, KRT16, KRT3, KRT33A, KRT6A, KRT75, KRT8, KRT81, KRT84, KYAT3, L1CAM, LAGE3, LAMP1, LAMP2, LANCL3, LARP1B, LAS1L, LCE1F, LCE2A, LCN12, LCN8, LDOC1, LGALS2, LGALS9B, LHFPL1, LHFPL7, LILRA2, LILRB2, LINC02798, LINS1, LMBRD1, LMF1, LMLN, LOC100533997, LOC101060212, LOC101060341, LOC101930434, LOC102723713, LOC102723934, LOC102724052, LOC102724117, LOC102724207, LOC102724971, LOC102725191, LOC105375112, LOC105375434, LOC105375604, LOC105375816, LOC105375817, LOC105377805, LOC105378149, LOC105378571, LOC105378947, LOC105379278, LOC105379417, LOC107984936, LOC107985303, LOC107987292, LOC107987432, LOC112267855, LOC112267992, LOC112268044, LOC112268307, LOC112268330, LOC112268384, LOC112268458, LOC112268470, LOC122319696, LOC122539214, LOC124900512, LOC124900567, LOC124900597, LOC124900642, LOC124900837, LOC124900997, LOC124901104, LOC124901495, LOC124901639, LOC124901643, LOC124901712, LOC124902048, LOC124902215, LOC124903219, LOC124903230, LOC124903442, LOC124903452, LOC124903619, LOC124903856, LOC124903857, LOC124904094, LOC124904095, LOC124904605, LOC124904607, LOC124904660, LOC124904779, LOC124904970, LOC124905352, LOC124905373, LOC124905413, LOC124905421, LOC124905479, LOC124905537, LOC124905556, LOC124905558, LOC124905612, LOC124905614, LOC124905615, LOC124905617, LOC124905619, LOC124905620, LOC124905621, LOC124905623, LOC124905626, LOC124905627, LOC124905628, LOC124905662, LOC124905664, LOC124905666, LOC124905679, LOC124905693, LOC124905738, LOC124905938, LOC124905939, LOC124905943, LOC124905945, LOC124905947, LOC124905962, LOC124905964, LOC124906253, LOC124906322, LOC124906326, LOC124906399, LOC124906400, LOC124906402, LOC124906408, LOC124906410, LOC124906411, LOC124906412, LOC124906415, LOC124906416, LOC124906421, LOC124906470, LOC124906475, LOC124906476, LOC124906477, LOC124906478, LOC124906479, LOC124906480, LOC124906481, LOC124906482, LOC124906483, LOC124906484, LOC124906485, LOC124906486, LOC124906487, LOC124906488, LOC124906489, LOC124906490, LOC124906491, LOC124906492, LOC124906493, LOC124906494, LOC124906495, LOC124906496, LOC124906497, LOC124906498, LOC124906507, LOC124906547, LOC124906582, LOC124906588, LOC124906590, LOC124906593, LOC124906596, LOC124906597, LOC124906602, LOC124906603, LOC124906621, LOC124906625, LOC124906629, LOC124906633, LOC124906635, LOC124906647, LOC124906654, LOC124906668, LOC124906670, LOC124906672, LOC124906674, LOC124906675, LOC124906676, LOC124906684, LOC124906687, LOC124906688, LOC124906689, LOC124906690, LOC124906694, LOC124906697, LOC124906699, LOC124906701, LOC124906702, LOC124906703, LOC124906704, LOC124906705, LOC124906706, LOC124906707, LOC124906708, LOC124906709, LOC124906710, LOC124906711, LOC124906716, LOC124906717, LOC124906718, LOC124906721, LOC124906723, LOC124906737, LOC124906740, LOC124906741, LOC124906743, LOC124906746, LOC124906747, LOC124906750, LOC124906751, LOC124906752, LOC124906754, LOC124906756, LOC124906757, LOC124906758, LOC124906759, LOC124906760, LOC124906761, LOC124906765, LOC124906766, LOC124906767, LOC124906777, LOC124906779, LOC124906780, LOC124906781, LOC124906782, LOC124906783, LOC124906791, LOC124906793, LOC124906796, LOC124906799, LOC124906857, LOC124906869, LOC124906874, LOC124906875, LOC124906876, LOC124906900, LOC124906924, LOC124906931, LOC124906935, LOC124906938, LOC124906959, LOC124906977, LOC124906987, LOC124907090, LOC124907096, LOC124907100, LOC124907107, LOC124907112, LOC124907352, LOC124907358, LOC124907387, LOC124907401, LOC124907405, LOC124907406, LOC124907420, LOC124907421, LOC124907432, LOC124907501, LOC124907507, LOC124907508, LOC124907512, LOC124907513, LOC124907514, LOC124907536, LOC124907566, LOC124907782, LOC124907789, LOC124907791, LOC124907807, LOC124907808, LOC124907813, LOC124907929, LOC124908013, LOC124908015, LOC124908041, LOC124908082, LOC124908083, LOC124908084, LOC124908094, LOC124908102, LOC124908119, LOC124908120, LOC124908130, LOC124908135, LOC124908143, LOC124908165, LOC124908166, LOC124908168, LOC124908169, LOC124908231, LOC124908409, LOC124908428, LOC124908433, LOC124908434, LOC124908437, LOC124908444, LOC124908445, LOC124908456, LOC124908466, LOC124908467, LOC124908533, LOC124908534, LOC124908535, LOC124908536, LOC124908554, LOC124908555, LOC124908556, LOC124908557, LOC124908777, LOC124908905, LOC124908978, LOC124908979, LOC124908980, LOC124908981, LOC124908988, LOC124909015, LOC124909084, LOC124909093, LOC124909094, LOC124909197, LOC124909293, LOC124909294, LOC124909305, LOC124909306, LOC124909317, LOC124909318, LOC124909320, LOC124909329, LOC124909332, LONRF3, LPA, LPAR4, LRCH2, LRRC27, LRRC37A, LRRC49, LRRC4B, LSM10, LSM2, LSS, LUZP4, LY6D, LYPD4, LYPD8, MAD1L1, MADCAM1, MAEA, MAGEA10, MAGEA11, MAGEA2, MAGEA2B, MAGEA3, MAGEA4, MAGEA6, MAGEA8, MAGEB1, MAGEB10, MAGEB16, MAGEB17, MAGEB18, MAGEB2, MAGEB3, MAGEB4, MAGEB5, MAGEB6, MAGEC2, MAGEC3, MAGED1, MAGED2, MAGED4, MAGED4B, MAGEE1, MAGEE2, MAGEH1, MAGIX, MAGT1, MAMLD1, MAN1A1, MAN1B1, MAOA, MAOB, MAP3K15, MAP7D2, MAP7D3, MARCHF1, MARCKS, MARCKSL1, MATCAP1, MBD3L2B, MBD3L3, MBD3L4, MBD3L5, MBNL3, MBTPS2, MCCC1, MCF2, MCF2L, MCL1, MCTS1, MCTS2, MECP2, MED12, MED14, MEGF6, METTL18, MICAL3, MID1, MID1IP1, MID2, MIMS1, MLPH, MLYCD, MMGT1, MORC4, MORF4L1, MORF4L2, MORN3, MOSPD1, MOSPD2, MPC1L, MPP1, MPV17L, MRFAP1, MRGPRX1, MRGPRX3, MROH6, MRPL45, MRPS18C, MRPS24, MS4A15, MS4A6E, MSL3, MSN, MSR1, MT2A, MTCP1, MTM1, MTMR1, MTMR8, MUC12, MUC20, MUC21, MUC22, MUC3A, MUC4, MUC6, MUC8, MXRA5, MYH7, MYL7, MYPOP, MYRIP, MYT1, MZT2B, N4BP1, NAA10, NAIP, NALF2, NAP1L2, NAP1L3, NAPRT, NBDY, NBEA, NBPF10, NBPF12, NBPF15, NBPF19, NBPF20, NBPF26, NBPF3, NBPF6, NBPF8, NBR1, NCAPD3, NCAPG2, NCBP2L, NCOA4, NDP, NDRG3, NDUFA1, NDUFV3, NEFH, NEK2, NEXMIF, NFATC1, NGRN, NHS, NHSL2, NKAP, NKRF, NLGN3, NLGN4X, NLGN4Y, NLRP2, NLRP2B, NLRP3, NLRP4, NME3, NNAT, NOC4L, NOG, NONO, NOTCH2NLB, NOX1, NPIPA1, NPIPA5, NPIPA7, NPIPA9, NPIPB11, NPIPB13, NPIPB15, NPIPB3, NPIPB4, NPIPB6, NPIPB8, NPY4R2, NR0B1, NRBP2, NRDC, NRK, NRXN3, NSDHL, NUBP1, NUDT10, NUDT11, NUP62CL, NUPR2, NUTF2P4, NUTM2A, NUTM2B, NUTM2D, NUTM2E, NUTM2F, NWD2, NXF3, NXT2, NYX, OCM, OCRL, ODAD3, OFD1, OGT, OPALIN, OPHN1, OPN1LW, OPN1MW, OPRL1, OR10G4, OR12D2, OR13C4, OR13C9, OR13H1, OR1D2, OR1F1, OR2A4, OR2A5, OR2AG2, OR2L2, OR2M7, OR2T1, OR2T6, OR2V1, OR2W3, OR4A5, OR4C11, OR4C3, OR4C6, OR4F17, OR4F21, OR4F29, OR4F5, OR4M1, OR4M2B, OR4N2, OR4N4C, OR4P4, OR4Q3, OR4S2, OR51A4, OR52E6, OR5T3, OR7G1, OR9A4, OTC, OTOP1, OTUD5, OTUD6A, P2RY10, P2RY4, P2RY8, PA2G4, PABIR2, PABIR3, PABPC1L2B, PABPC5, PAGE1, PAGE2, PAGE2B, PAGE3, PAGE4, PAGE5, PAK3, PAM16, PASD1, PBDC1, PCBD2, PCDH19, PCDHB10, PCDHB11, PCDHB12, PCDHB13, PCDHB15, PCDHB16, PCDHB2, PCDHB4, PCDHB7, PCDHB9, PCDHGA8, PCDHGB5, PCGF3, PCMTD1, PCOLCE, PCYT1A, PCYT1B, PDHA1, PDK3, PDPR, PDZD11, PDZD4, PEBP1, PEX5, PF4, PFKFB1, PFN3, PGA3, PGA4, PGAM1, PGAM4, PGBD4, PGK1, PGK2, PGRMC1, PHEX, PHF6, PHF8, PHKA1, PHKA2, PHLDB2, PHRF1, PIEZO1, PIGA, PIGC, PIGF, PIK3CB, PIM2, PIN4, PIR, PJA1, PKD1, PKP3, PLA2G10, PLAC1, PLCXD2, PLCZ1, PLD5, PLEKHG4B, PLP1, PLP2, PLS3, PLXNA3, PLXNB3, PMF1, PNCK, PNMA2, PNMA3, PNMA5, PNMA6A, PNMA6E, PNMA6F, PNPLA4, POF1B, POLA1, POLB, POLE3, POLR2J, POLR2J2, POLR2J3, POMT1, PORCN, POTEA, POTEB, POTEB3, POTEC, POTED, POTEE, POTEF, POTEH, POTEI, POTEJ, POTEM, POU3F4, PPEF1, PPFIBP1, PPIAL4A, PPIAL4D, PPIAL4F, PPIAL4G, PPP1R11, PPP1R12B, PPP1R2B, PPP1R2C, PPP1R3F, PPP2R2D, PPP4R2, PPP4R3C, PPP6R2, PQBP1, PRAF2, PRAMEF1, PRAMEF10, PRAMEF11, PRAMEF13, PRAMEF14, PRAMEF15, PRAMEF17, PRAMEF2, PRAMEF25, PRAMEF26, PRAMEF33, PRAMEF4, PRAMEF5, PRAMEF6, PRB1, PRB2, PRDX4, PRELID3B, PRICKLE3, PRKX, PRPF6, PRPS1, PRPS1L1, PRPS2, PRR19, PRR20A, PRR20B, PRR20C, PRR20D, PRR20E, PRR23D1, PRR32, PRRG1, PRRG3, PRRT1, PRSS22, PSG1, PSG2, PSG4, PSG5, PSG6, PSG7, PSG8, PSG9, PSMD10, PSPC1, PSPH, PTCHD1, PTDSS2, PTH2, PUDP, PWWP3B, PWWP4, PXMP2, PXMP4, QTGAL, QTRT1, R3HDM4, RAB1B, RAB31, RAB33A, RAB39B, RAB40AL, RAB41, RAB42, RAB9A, RAB9B, RABEP2, RAD1, RADX, RAE1, RAI2, RALBP1, RAMACL, RANBP2, RANBP6, RAP2C, RASA4, RBBP7, RBM10, RBM3, RBM41, RBM7, RBMX, RBMX2, RBMXL1, RBMXL3, RBMY1E, RBPJ, RBPMS, RCC2, RCN1, RENBP, REPS2, REST, RFPL2, RGN, RGPD2, RGPD3, RGPD4, RGPD6, RHOU, RHOXF1, RIBC1, RIMBP3B, RIN3, RIPK1, RIPPLY1, RLIM, RLN1, RLN2, RNF113A, RNF128, RNF13, RNF14, RNF212B, RNFT2, RNPC3, ROBO2, ROPN1B, RP2, RPA3, RPA4, RPGR, RPH3AL, RPL10, RPL13A, RPL17, RPL24, RPL26, RPL3, RPL30, RPL36A, RPL39, RPL5, RPL8, RPLP1, RPP40, RPS13, RPS16, RPS2, RPS3A, RPS4X, RPS4Y1, RPS4Y2, RPS6KA3, RPS6KA6, RRAGB, RRAS, RS1, RSL24D1, RSU1, RTEL1, RTL3, RTL4, RTL5, RTL9, RUBCN, RXFP3, S100A8, S100G, SASH3, SAT1, SATL1, SCGB1C1, SCGB1D1, SCML1, SCML2, SCNN1D, SCT, SCTR, SCYGR8, SDF2L1, SDHA, SDHD, SDK1, SEC22B, SEC23A, SEMG1, SEPTIN6, SERPINA7, SERTM2, SF3B4, SFTPA1, SFTPA2, SH2D1A, SH3BGRL, SH3KBP1, SHANK1, SHANK3, SHC2, SHFL, SHROOM2, SHROOM4, SIGIRR, SIGLEC12, SIGLEC8, SIRAL1, SIRAL2, SIRPB1, SIX3, SLAIN1, SLC10A3, SLC10A7, SLC16A2, SLC16A6, SLC17A7, SLC19A2, SLC25A14, SLC25A15, SLC25A43, SLC25A44, SLC25A5, SLC25A53, SLC29A4, SLC35A2, SLC35G4, SLC38A5, SLC39A3, SLC45A1, SLC5A12, SLC66A2, SLC6A14, SLC6A3, SLC6A8, SLC7A3, SLC9A6, SLC9A7, SLC9B1, SLC9D1, SLFN13, SLITRK2, SLITRK4, SMAD2, SMARCA1, SMC1A, SMCO1, SMIM10, SMIM10L2A, SMIM9, SMPX, SMS, SMURF2, SNX12, SNX8, SNX9, SOCS5, SOCS7, SOWAHD, SOX2, SP140, SPAG11B, SPANXB1, SPANXC, SPANXD, SPANXN2, SPATA31A1, SPATA31A3, SPATA31A6, SPATA31A7, SPATA31C1, SPATA31C2, SPATA31D1, SPATC1L, SPDYC, SPDYE1, SPDYE11, SPDYE13, SPDYE14, SPDYE15, SPDYE17, SPDYE18, SPDYE2, SPDYE21, SPDYE2B, SPDYE3, SPDYE6, SPECC1L, SPG7, SPIN3, SPIN4, SPINK6, SPMIP2, SPPL2B, SPRR2A, SPRR2G, SPRR5, SRPK3, SRPX, SRPX2, SRY, SSH2, SSR4, SSX3, SSX4B, SSX5, SSX7, STAG2, STARD8, STEEP1, STK26, STMN1, STRADB, STS, STXBP3, SUGT1, SULT1A1, SULT1A3, SULT1A4, SUPT20HL1, SUV39H1, SYAP1, SYN1, SYP, SYTL4, SYTL5, TAB3, TAF1, TAF11L10, TAF11L11, TAF11L12, TAF11L13, TAF11L14, TAF11L2, TAF11L3, TAF11L4, TAF11L5, TAF11L6, TAF11L7, TAF11L8, TAF11L9, TAF7L, TAF9B, TAFAZZIN, TARS3, TAS2R19, TAS2R30, TAS2R31, TAS2R45, TAS2R46, TASL, TBC1D25, TBC1D3, TBC1D3B, TBC1D3D, TBC1D3E, TBC1D3G, TBC1D3H, TBC1D3I, TBC1D3K, TBC1D3L, TBC1D8B, TBCC, TBL1X, TBL1Y, TBX22, TCAF1, TCAF2, TCEAL1, TCEAL3, TCEAL4, TCEAL5, TCEAL7, TCEAL8, TCEAL9, TCEANC, TCP10L, TCP11X1, TCP11X2, TEAD2, TECPR2, TEKT4, TENM1, TENT5D, TERF1, TERF2, TERT, TEX11, TEX13A, TEX13B, TEX28, TEX29, TFDP3, TFE3, THOC2, TIMM13, TIMM17B, TIMM8A, TIMM8B, TIMP1, TKTL1, TLL2, TLR1, TLR7, TLR8, TM4SF5, TMC4, TMC6, TMEM106A, TMEM119, TMEM132D, TMEM163, TMEM164, TMEM185A, TMEM187, TMEM191C, TMEM205, TMEM222, TMEM231, TMEM242, TMEM254, TMEM255A, TMEM271, TMEM31, TMEM35A, TMEM38B, TMEM44, TMEM47, TMEM87B, TMEM88, TMLHE, TMSB15A, TMSB4X, TMSB4Y, TMX2, TNFRSF4, TNK2, TNMD, TNNI2, TOMM20, TOMT, TP53TG3, TP53TG3C, TP53TG3D, TPD52, TPD52L2, TPSD1, TPTE, TPTE2, TRAF7, TRAPPC1, TRAPPC2, TREX2, TRIM43, TRIM49C, TRIM58, TRIM64, TRIM64C, TRIP13, TRMT2B, TRO, TRPC5, TRPC5OS, TRPM4, TSC22D3, TSPAN6, TSPAN7, TSPY1, TSPY10, TSPY2, TSPY3, TSPY9, TSPYL2, TSR2, TTC34, TTLL10, TUBA1B, TUBB, TUBB2B, TUBB8, TXLNG, TXNDC16, TXNDC2, UBA1, UBA52, UBE2A, UBE2V1P16, UBL4A, UBQLN2, UGT2B11, UGT2B15, ULBP2, ULBP3, UMAD1, UNC13B, UNC5A, UNC93B1, UPF3B, UPK3B, UPK3BL2, UPRT, UQCRB, UQCRFS1, USP10, USP11, USP17L1, USP17L11, USP17L17, USP17L22, USP17L25, USP17L26, USP17L27, USP17L28, USP17L29, USP17L3, USP17L30, USP17L4, USP17L7, USP26, USP27X, USP40, USP51, USP9X, USP9Y, UTP14A, UTP14C, UTY, UXT, VBP1, VCX, VCX3A, VCX3B, VCY, VCY1B, VEGFD, VENTX, VEZF1, VGLL1, VMA21, VN1R4, VSIG1, VSIG4, WAS, WDR13, WDR44, WDR45, WNK3, WWC3, XAGE1A, XAGE1B, XAGE3, XAGE5, XCL1, XIAP, XK, XKRX, XPNPEP2, YIPF6, YY2, ZBTB12, ZBTB22, ZBTB33, ZBTB45, ZC3H12B, ZC4H2, ZCCHC12, ZCCHC13, ZCCHC18, ZDHHC11, ZDHHC12, ZDHHC20, ZDHHC9, ZFP69, ZFP92, ZFX, ZFY, ZIC3, ZIK1, ZKSCAN3, ZMAT1, ZMYM3, ZNF100, ZNF112, ZNF117, ZNF12, ZNF124, ZNF157, ZNF182, ZNF185, ZNF208, ZNF23, ZNF253, ZNF257, ZNF267, ZNF275, ZNF280C, ZNF284, ZNF287, ZNF320, ZNF324B, ZNF35, ZNF41, ZNF429, ZNF43, ZNF430, ZNF431, ZNF439, ZNF440, ZNF441, ZNF443, ZNF444, ZNF446, ZNF449, ZNF468, ZNF470, ZNF479, ZNF486, ZNF492, ZNF493, ZNF512B, ZNF517, ZNF528, ZNF532, ZNF546, ZNF568, ZNF569, ZNF626, ZNF627, ZNF630, ZNF658, ZNF66, ZNF660, ZNF671, ZNF675, ZNF676, ZNF679, ZNF681, ZNF682, ZNF705A, ZNF705D, ZNF708, ZNF709, ZNF711, ZNF714, ZNF716, ZNF717, ZNF721, ZNF722, ZNF723, ZNF724, ZNF726, ZNF728, ZNF729, ZNF732, ZNF735, ZNF736, ZNF737, ZNF738, ZNF749, ZNF764, ZNF770, ZNF772, ZNF780A, ZNF81, ZNF816, ZNF844, ZNF85, ZNF850, ZNF860, ZNF883, ZNF90, ZNF91, ZNF92, ZNF93, ZNF98, ZNF99, ZNG1A, ZNG1B, ZNG1E, ZNG1F, ZNHIT1, ZNRF4, ZRSR2, ZSCAN5A, ZSCAN5B, ZXDA, ZXDB
Column: 41422_2023_849_MOESM3_ESM.xlsx-SD_CNVdiff_genes-Unnamed_3
Caption: data from MGISEQ (97×) and Illumina (108×) platform for this individual (Supplementary information, Table **S1**)  Supplementary information, Tables

Genes (36): AHNAK2, ASGR2, CCDC57, CTNNB1, GOLGA6L4, HLA-A, HLA-B, HLA-C, HLA-DQA1, HRNR, IGFN1, LOC105376722, LOC105377805, LOC124900837, LOC124902215, LOC124903229, LOC124904774, LOC124906255, LOC124909474, MARCOL, MUC17, MUC3A, NACA, OR10G7, OTUD4, PALLD, PCBP3, PCDHA1, PCDHB16, PRAMEF14, PSG8, RETSAT, RRBP1, SPANXC, USP17L26, USP17L27
Column: 41422_2023_849_MOESM3_ESM.xlsx-CN1_ACC_genelist-Unnamed_1
Caption: data from MGISEQ (97×) and Illumina (108×) platform for this individual (Supplementary information, Table **S1**)  Supplementary information, Tables

Paper: PMC10542383
